Paper: PMC10011423 (part 4 of 7)
Gene lists read by software from the paper's tables and supplementary files (Rummagene). Names were converted to human gene symbols, whatever the organism studied; row order is not kept.

Column: 42003_2023_4623_MOESM5_ESM.xlsx-Fetal_Prolif_Cytotrophoblasts-Gene
Caption: cell type against that gene’s average expression in all other cell types (Supplementary Data **2**)  Supplementary Data 2
Genes (1282): AAAS, AAMP, AARS1, AASDHPPT, ABHD11, ABT1, ACADVL, ACAT2, ACBD6, ACO2, ACOT13, ACP1, ACSS1, ACTL6A, ACTR10, ACYP1, ADAMTS6, ADAMTSL4, ADGRG1, ADH5, ADI1, ADK, ADRB1, ADRM1, ADSL, AGL, AHCY, AHSA1, AIG1, AIMP2, AK2, AK6, AKR1B1, AKTIP, ALAD, ALAS1, ALDH4A1, ALDH7A1, ALG6, AMOT, AMZ2, ANAPC11, ANAPC15, ANKRD39, ANKRD65, ANLN, ANP32A, ANXA3, ANXA7, ANXA8, AP1M2, AP1S1, AP1S3, APEH, APEX2, APLP2, APMAP, APP, ARF4, ARFIP2, ARHGAP18, ARHGAP8, ARHGEF35, ARL1, ARL15, ARL2, ARL4A, ARL6IP1, ARL6IP5, ARL6IP6, ARPC1A, ARRB1, ASF1B, ASS1, ATG4C, ATG5, ATIC, ATP5IF1, ATP5MC1, ATP5PD, ATP6V1B1, ATP6V1C2, ATP6V1D, ATP6V1E1, ATP6V1H, ATPAF2, ATXN10, AURKA, AURKAIP1, AURKB, AVPI1, AZIN1, B3GNT3, BABAM1, BAD, BAG2, BAIAP2, BANF1, BAX, BBX, BCAM, BCAP31, BCAT1, BCAT2, BCL2L12, BEX2, BEX3, BEX4, BIRC5, BKGD, BLCAP, BLOC1S2, BMP7, BNIP3, BRD4, BRIX1, BSCL2, BTG3, BUB3, BZW2, C11orf52, C11orf58, C14orf119, C17orf75, C1GALT1, C1orf21, C3orf52, CADM1, CAMK2G, CAP2, CAPN1, CAPN6, CASP3, CASP4, CASTOR1, CBR1, CBX1, CBX5, CBY1, CCDC124, CCDC28A, CCDC32, CCDC34, CCDC43, CCDC51, CCNA2, CCNB1, CCNB2, CCNC, CCND1, CCNDBP1, CCT2, CCT3, CCT5, CCT6A, CCT8, CD24, CD46, CD59, CDC123, CDC6, CDCA3, CDCA4, CDCA5, CDCA8, CDH1, CDK1, CDK2, CDK5, CDK7, CDKN3, CDO1, CEBPZOS, CENPF, CENPH, CENPK, CENPM, CENPN, CENPS, CENPU, CENPW, CENPX, CETN2, CFAP20, CFAP298, CHCHD1, CHCHD3, CHCHD5, CHCHD6, CHMP2A, CHMP4C, CHMP5, CHRNB1, CIAO2A, CIAO2B, CIAPIN1, CISD1, CKAP2, CKMT1A, CKMT1B, CKS1B, CKS2, CLDN4, CLDN7, CLEC1A, CLIP1, CLN3, CLNS1A, CLTA, CMAS, CMSS1, CNDP2, CNIH4, CNPY2, CNTNAP2, COA3, COA4, COA6, COA8, COASY, COLEC12, COMMD1, COMMD4, COMMD7, COMMD8, COMT, COPG1, COPS3, COPS4, COPS5, COPZ1, COQ4, COQ5, COQ9, COX14, COX20, COX7A2L, COXFA4L3, CPNE1, CPPED1, CPSF3, CPSF6, CPVL, CRISPLD1, CROT, CRYBG1, CSE1L, CSF2RA, CSF3R, CSRP2, CSTF3, CTDSPL, CTNNA1, CTNNAL1, CTNNB1, CTNNBL1, CTSV, CUTA, CWC15, CYB5A, CYB5B, CYB5R1, CYP2J2, CYREN, CYSTM1, DAG1, DARS1, DCAF13, DCP2, DCPH1, DCTN2, DCTPP1, DCUN1D5, DCXR, DDA1, DDB1, DDIT3, DDOST, DDR1, DDT, DDX1, DDX39B, DEGS1, DEPDC1, DERA, DFFA, DGUOK, DHCR24, DHFR, DHRS1, DHX15, DIAPH3, DIPK1A, DKC1, DLD, DLG5, DLX5, DNAJA2, DNAJA3, DNAJB4, DNAJB9, DNAJC19, DNAJC9, DNMT1, DPM1, DPM2, DPP3, DPP4, DPY30, DRG1, DSC2, DSC3, DSG2, DSN1, DSP, DSTN, DTYMK, DUSP14, DUSP9, DYNC2I2, DYNLRB1, DYNLT1, E2F4, EAPP, EBNA1BP2, ECH1, ECHDC1, ECHDC2, ECHS1, ECI2, EDEM2, EEF1E1, EFEMP1, EFNA1, EGFR, EIF1AY, EIF2A, EIF2AK1, EIF2B1, EIF2B2, EIF2S1, EIF2S2, EIF3M, EIF4E, EIF4E2, EIF6, EIPR1, ELF3, ELL, ELMO3, ELOF1, EMG1, EML2, EMP2, ENPEP, ENSA, ENTPD6, ENY2, EPB41L3, EPHX2, EPS8L2, ERAL1, ERBB3, ERG28, ERGIC2, ERGIC3, ERI3, ERVH48-1, ERVMER34-1, ERVW-1, ESRP1, ETFA, ETFB, ETHE1, ETV7, EVA1A, EXOSC3, EXOSC7, EXOSC8, EXTL2, F11R, F5, FAIM, FAM3B, FAM89A, FANCL, FARSA, FASTKD4, FBN2, FBXO22, FDFT1, FDPS, FDXR, FEN1, FH, FHL2, FIBP, FIS1, FKBP3, FN3KRP, FNBP1L, FOLR1, FOXO4, FSAF1, FUCA1, FUNDC2, FUT8, FXYD3, G6PC3, GABRA4, GALE, GALNT11, GALNT18, GALT, GAR1, GCSH, GDE1, GEMIN6, GFPT1, GGCT, GGH, GID8, GJA5, GLB1, GLDC, GLOD4, GLRX, GLRX3, GM2A, GMNN, GMPR2, GNG10, GNG12, GORASP2, GOT1, GOT2, GPN3, GPR143, GPR87, GPX8, GRAMD2A, GRAMD2B, GRB7, GRHPR, GRPEL1, GSDME, GSS, GSTA3, GSTA4, GSTZ1, GTF2A2, GTF2H5, GTSE1, H2AX, HACD3, HADH, HADHA, HADHB, HAT1, HAUS1, HAUS4, HAUS8, HCCS, HCFC1R1, HCLS1, HDAC2, HDDC3, HDHD3, HDIP1, HELLS, HIBADH, HIGD1A, HIKESHI, HILPDA, HINT2, HMGB3, HMGN3, HMMR, HNRNPA1L3, HNRNPH2, HNRNPR, HPF1, HPGD, HSBP1, HSD17B10, HSD17B4, HSPA4, HSPA9, HSPB8, HTATIP2, HTATSF1, IDH1, IDH3B, IFT20, IFT25, IGBP1, IGF2BP3, IL10RB, ILF2, IMMT, IMPDH2, INSL4, INTS11, IP6K2, IRF3, IRF6, ISCA2, ISCU, ISL1, ISM2, ISOC1, ISYNA1, ITFG1, ITGA6, ITGB4, ITGB5, ITIH5, JPT2, KANK1, KANK4, KARS1, KATNBL1, KCNN4, KDF1, KGD4, KIAA1586, KIF22, KIF23, KLF5, KNOP1, KNSTRN, KPNA2, KRR1, KRT18, KRT19, KRT23, KRT7, KYAT3, L1TD1, LAMC2, LAMP2, LAMTOR5, LARGE2, LCMT1, LEPROT, LGALS8, LGR5, LIG1, LIMK2, LIN28B, LLPH, LMO4, LPCAT3, LRATD1, LRP2, LRPAP1, LSM1, LSM2, LSM3, LSM6, LSM8, LSR, LY6G6C, LYPD3, LYPLA1, LYPLA2, LYPLAL1, LYRM2, MAD2L1, MAGEA10, MAGEA4, MAGEA8, MAGED1, MAGED2, MAGEF1, MAGOH, MAGOHB, MANBA, MANBAL, MAP3K13, MAP7D2, MAPK13, MAPRE1, MARVELD3, MB21D2, MBNL3, MCCC1, MCFD2, MCM2, MCM3, MCM4, MCM7, MCRIP2, MCTS1, MDFI, MDH2, MEA1, MEAK7, MECR, MED4, MED8, MELK, MESD, MEST, MET, METAP2, METTL5, MFAP1, MFF, MGLL, MIEN1, MIS18A, MKI67, MLF2, MLH1, MLLT1, MLST8, MMAB, MMADHC, MME, MND1, MOB4, MORC4, MORF4L1, MORF4L2, MOV10, MPDU1, MPLKIP, MPP1, MPZL1, MRFAP1, MRM2, MRPL1, MRPL10, MRPL11, MRPL12, MRPL13, MRPL14, MRPL15, MRPL16, MRPL17, MRPL18, MRPL19, MRPL20, MRPL21, MRPL22, MRPL27, MRPL3, MRPL33, MRPL34, MRPL35, MRPL36, MRPL37, MRPL38, MRPL39, MRPL4, MRPL40, MRPL42, MRPL43, MRPL44, MRPL45, MRPL46, MRPL47, MRPL48, MRPL49, MRPL51, MRPL52, MRPL54, MRPL55, MRPL57, MRPL58, MRPL9, MRPS10, MRPS11, MRPS12, MRPS14, MRPS15, MRPS16, MRPS17, MRPS18A, MRPS18B, MRPS18C, MRPS23, MRPS24, MRPS25, MRPS26, MRPS28, MRPS33, MRPS35, MRPS6, MRPS7, MRS2, MSANTD3, MSI2, MSX2, MTA3, MTAP, MTG1, MTHFD2, MTHFS, MTIF3, MTX1, MTX2, MUC15, MUTYH, MYCBP, MYH10, MYO7A, MYOF, MYORG, MZT1, NAE1, NAGK, NARS1, NAXE, NBDY, NDFIP2, NDUFA10, NDUFA11, NDUFA2, NDUFA5, NDUFA6, NDUFA7, NDUFA8, NDUFA9, NDUFAB1, NDUFB5, NDUFB6, NDUFB7, NDUFS2, NDUFS3, NDUFS4, NDUFS6, NDUFS7, NDUFS8, NDUFV1, NDUFV2, NECTIN4, NELFCD, NET1, NFE2L3, NFU1, NFYB, NFYC, NGDN, NIF3L1, NIFK, NIPSNAP1, NIT2, NME6, NMI, NMRAL1, NOL12, NOPCHAP1, NPL, NPM3, NR2F2, NREP, NRK, NRP1, NSFL1C, NSG1, NSMCE1, NTMT1, NTPCR, NUBP1, NUBP2, NUCKS1, NUDC, NUDCD2, NUDT15, NUDT2, NUDT22, NUDT4, NUF2, NUP37, NUSAP1, NUTF2, OARD1, OBSL1, OCIAD2, OIP5, OLA1, OLR1, ORC6, ORMDL1, OSBPL9, OSGEP, OTUB1, OVOL1, P2RX4, P2RY6, PACSIN2, PAFAH1B3, PAICS, PAK6, PAM16, PAPOLA, PARP1, PBDC1, PBK, PBX1, PCBD1, PCCB, PCMT1, PCTP, PDCD10, PDCD4, PDCD5, PDCD6, PDCL3, PDE4DIP, PDHA1, PDHB, PDHX, PDIA4, PDLIM1, PEF1, PEG10, PEG3, PERP, PET117, PEX11B, PFDN1, PFDN2, PFDN6, PFN2, PGAP2, PGD, PGM1, PHB1, PHB2, PHF5A, PHLDA2, PHPT1, PHYH, PIGC, PIH1D1, PIN4, PIR, PISD, PJA1, PKIB, PKP2, PLAAT3, PLEKHJ1, PLGRKT, PLIN3, PLK1, PLK2, PLRG1, PMAIP1, PMF1, PMPCA, PMPCB, PMVK, PNKD, PNP, POC1A, POLE3, POLE4, POLR2C, POLR2E, POLR2F, POLR2G, POLR2H, POLR2I, POLR3K, PON2, POP4, POP5, POP7, PPA2, PPARG, PPCS, PPIH, PPIL1, PPP2R1A, PPP2R2A, PPP2R2B, PPP4C, PRC1, PRDX3, PRDX4, PRDX5, PRDX6, PRKCZ, PRPF19, PRPF31, PRSS16, PRSS8, PSMA3, PSMA5, PSMB2, PSMB4, PSMB5, PSMB6, PSMB7, PSMC1, PSMC2, PSMC3, PSMC4, PSMC5, PSMC6, PSMD1, PSMD11, PSMD12, PSMD13, PSMD14, PSMD2, PSMD4, PSMD6, PSMD7, PSMD8, PSMG1, PSMG2, PSTPIP2, PTCD3, PTDSS1, PTRHD1, PTS, PUDP, PUF60, PYCR2, PYM1, QPRT, RAB11A, RAB11B, RAB17, RAB18, RAB1A, RAB25, RAB31, RAB38, RAB3IP, RAB7B, RAB8A, RABIF, RACGAP1, RAD1, RAD21, RAD23B, RAD50, RAD51, RAD51AP1, RAD51C, RAMAC, RANGRF, RARS1, RASA1, RASSF6, RBBP4, RBBP7, RBM8A, RBX1, RCC1, RCN1, RETREG1, REXO2, RFC2, RFC3, RFC4, RHNO1, RHOBTB3, RHOC, RIOX2, RMI2, RNF181, RNF26, ROMO1, RPA1, RPA2, RPE, RPIA, RPL26L1, RPN2, RPP25L, RPP30, RPS6KB2, RRM1, RSU1, RTCA, RTCB, RTF2, RTKN, RTL8A, RTL8B, RTN2, RTN4, RUVBL1, RUVBL2, S100A13, S100P, SAE1, SAP18, SARNP, SARS2, SCAMP2, SCIN, SCOC, SCP2, SCRN2, SDHAF3, SDHB, SDHC, SEC13, SELENOH, SEMA6A, SERINC2, SERTAD3, SF3A3, SF3B2, SF3B4, SF3B6, SFXN4, SGO1, SH2D4A, SH3YL1, SHISA5, SIAH1, SIGLEC6, SIL1, SINHCAF, SKA2, SKIC8, SKP2, SLC13A3, SLC13A4, SLC16A1, SLC18B1, SLC19A1, SLC22A11, SLC25A1, SLC25A11, SLC25A17, SLC25A4, SLC26A2, SLC27A2, SLC27A6, SLC29A1, SLC29A3, SLC2A1, SLC31A2, SLC35B4, SLC38A9, SLC39A1, SLC3A2, SLC43A2, SLC44A2, SLC52A1, SLC52A3, SLC5A6, SLC6A4, SLIRP, SMAGP, SMARCA1, SMARCE1, SMC2, SMC3, SMC4, SMDT1, SMIM19, SMIM20, SMIM22, SMIM26, SMIM7, SMS, SMUG1, SMYD2, SNAP29, SNCG, SND1, SNRNP35, SNRNP40, SNRPA, SNRPA1, SNRPB2, SNRPC, SNRPD3, SNX17, SNX2, SNX24, SNX4, SP6, SPAG7, SPC25, SPESP1, SPG21, SPINT1, SPINT2, SPRYD4, SPTSSA, SRA1, SRP19, SRPK1, SS18, SSB, SSNA1, ST13, STAMBP, STAP2, STARD10, STIP1, STK26, STMP1, STN1, STOML2, STS, STX7, SUCLG1, SVIP, SYNE4, SYPL1, TACC2, TACSTD2, TAF11, TAF15, TAF6, TAF9, TALDO1, TAX1BP3, TCAF1, TCEAL4, TCEAL8, TCEAL9, TCTN1, TDG, TDRP, TECR, TENM3, TEX10, TEX264, TEX30, TFAM, TFAP2A, TFCP2L1, TFDP2, TFEB, TFG, TGIF1, TGM2, THOC3, THOC6, THOC7, TIMCC, TIMM10, TIMM17A, TIMM22, TIMM8A, TIMM8B, TIMM9, TIMMDC1, TINAGL1, TINCR, TKT, TMA16, TMC4, TMED1, TMED4, TMEM106C, TMEM11, TMEM139, TMEM150A, TMEM150C, TMEM243, TMEM254, TMEM40, TMEM45B, TMEM52B, TMEM69, TMT1A, TMX1, TMX2, TNFAIP8, TNFRSF12A, TNNC1, TOE1, TOMM34, TOP2A, TP53I3, TPD52, TPD52L1, TPRKB, TPST2, TPX2, TRAPPC1, TRAPPC3, TRAPPC6A, TRIAP1, TRIM29, TRIT1, TRMT112, TROAP, TRPT1, TRUB2, TSC22D1, TSFM, TSG101, TSPAN13, TSR2, TSTD1, TTC1, TUBA1C, TUBG1, TUFT1, TUSC3, TXN2, TXNDC12, TXNDC17, TXNDC9, TXNL1, UBA3, UBAC1, UBE2A, UBE2C, UBE2E1, UBE2F, UBE2L3, UBE2T, UBE2V1, UBL7, UCHL3, UCHL5, UFC1, UFD1, UGP2, UMPS, UNC50, UNG, UQCC2, UQCRC1, UQCRC2, URM1, UROD, USP10, UTP6, VAMP3, VAV3, VBP1, VCF1, VDAC2, VGLL1, VPS25, VPS26A, VPS35, VPS72, VRK1, VSIR, VWA1, VWA5A, WDR18, WDR77, WDR83OS, WIPI1, WLS, XAGE2, XAGE3, XPNPEP1, XRCC5, XRCC6, XRN2, YEATS4, YIPF1, YIPF3, YIPF6, ZBED11, ZC3H15, ZCCHC17, ZCRB1, ZDHHC12, ZFAT, ZFYVE19, ZMAT2, ZNF410, ZNF593, ZNF706, ZNG1A, ZNHIT1, ZNHIT3, ZNRD2, ZSWIM7, ZWINT

Column: 42003_2023_4623_MOESM5_ESM.xlsx-Fetal_Syncytiotrophoblast-Gene
Caption: cell type against that gene’s average expression in all other cell types (Supplementary Data **2**)  Supplementary Data 2
Genes (189): ABHD11, ADAM12, ADHFE1, ALPP, ANK3, ANXA4, AZIN1, BACE2, BET1, BEX2, BEX4, BZW2, C11orf52, C1orf115, CAPN6, CARHSP1, CCK, CD164, CD200, CD59, CDO1, CGA, CGB3, CHCHD10, CHMP2A, CLDN7, CLIC4, CLMB, CLTB, COX17, CRH, CRIP2, CRYAB, CSF3R, CSH1, CSH2, CSHL1, CSRP1, CYP11A1, CYP19A1, DAB2, DDA1, DDT, DEPDC1B, DEPP1, DNAJB9, DSTN, DTNB, DYNLRB1, DYNLT3, EBI3, ECH1, EFHD1, EMP2, ENDOU, ENSA, ERVW-1, ESAM, EVA1B, FAM25A, FBLN1, FDX1, FHL1, FIS1, FKBP2, FURIN, FXYD3, GABARAPL1, GALE, GDF15, GH2, GLDN, GLRX, GM2A, GNG12, GNGT1, GSTA3, GULP1, H1-2, H2AC6, H2BC21, HES2, HLF, HMGB3, HOPX, HPGD, HSD11B2, HSD17B1, HSD3B1, HSPB8, INHBA, INO80C, INSL4, KATNBL1, KISS1, KMO, KRT18, KRT19, KRT23, KRT81, KYNU, LAMTOR5, LGALS13, LGALS14, LY6G6C, LYPD5, MAFF, MAGEA10, MAOA, MAPK13, MFSD2A, MIEN1, MLLT1, MMD, MORN3, MUC15, NCMAP, NDUFA6, NDUFV3, NSG1, NUTF2, PAPPA, PAPPA2, PAQR7, PFN2, PGF, PHYHIPL, PKIB, PKIG, PLAC1, PPP1R11, PPP1R14B, PRDX6, PRKCZ, PSCA, PSG1, PSG11, PSG2, PSG3, PSG4, PSG5, PSG6, PSG7, PSG8, PSG9, PSMB6, PSMD8, RAB3B, RASA1, RBX1, RHOBTB1, RHOBTB3, RHOD, RNF7, RSU1, S100P, SAP18, SDC1, SEM1, SEMA3B, SERPINB2, SIAH1, SMARCB1, SMIM5, SMS, SNAP23, SPTLC3, ST3GAL4, TCHH, TFAP2A, TFPI, TFPI2, TGM2, TIMP2, TINCR, TMEM139, TMEM141, TMEM40, TMEM54, TNFRSF12A, TPD52, TPPP3, TXK, UBE2A, UCK2, VGLL3, XAGE2, XAGE3, ZNF91

Column: 42003_2023_4623_MOESM5_ESM.xlsx-Maternal_B_Cells-Gene
Caption: cell type against that gene’s average expression in all other cell types (Supplementary Data **2**)  Supplementary Data 2
Genes (712): A1BG, ABHD14B, ABHD17B, ACAP1, ADAM28, ADAMTS1, ADK, ADPGK, AFF3, AFF4, AFTPH, AGO2, AGPAT5, AIDA, AKAP17A, AKIRIN1, AKIRIN2, ALG13, ALKBH5, AMD1, ANKRD11, ANKRD12, ANKRD13A, ANKRD44, APPL1, ARF6, ARHGAP15, ARHGAP24, ARHGAP30, ARHGAP45, ARHGEF1, ARID1B, ARID4B, ARID5A, ARIH1, ARL4A, ARL5A, ARPP19, ARRDC2, ATF7IP, ATP1B3, ATP2A3, ATP2B1, ATP5F1A, ATP5F1D, ATP5MC2, ATP6V0C, BACH2, BAG1, BANK1, BANP, BCAS2, BCAS4, BCL11A, BCL2, BCL7A, BCL7B, BEST1, BEX2, BLK, BLOC1S2, BORCS5, BPTF, BRAF, BTG2, BTK, C6orf62, C9orf72, CALHM6, CAMK1D, CAMK2D, CASP9, CCDC85B, CCDC88C, CCNH, CCNI, CCR7, CD19, CD22, CD37, CD40, CD47, CD55, CD72, CD79A, CD79B, CDC42SE2, CDCA7L, CDK13, CDKN2D, CELF2, CEMIP2, CENPM, CEP135, CHCHD10, CHD1, CHD2, CHLSN, CHMP1B, CHPT1, CHRAC1, CKAP2, CLK1, CLMB, CMPK1, CMTM6, CNOT6L, CNTRL, COL19A1, COMMD6, COX5B, COX7C, CSDE1, CSNK1D, CSRNP1, CXCR5, CYB5R4, CYLD, CYP51A1, CYTH1, CYTIP, DAPP1, DAZAP2, DBF4, DCK, DDX21, DDX27, DDX39A, DDX3X, DDX6, DENND3, DENND4A, DGKD, DNAJC4, DNMBP, EDEM1, EEF1A1, EEF1B2, EEF1G, EEF2, EHMT1, EIF1AX, EIF1AY, EIF2AK3, EIF2S3, EIF3E, EIF3F, EIF3H, EIF3L, EIF4A3, EIF4B, ELF1, ELK4, ELL2, ELOVL5, EMD, EML4, EMP3, EOLA1, EOLA2, EPB41, EPS15, ERO1B, ETS2, ETV6, EVI2A, EVI2B, FAM107B, FAM133B, FAM3C, FAM76A, FBL, FBXL3, FBXO34, FCER2, FCMR, FCRL1, FCRLA, FGD2, FKBP5, FMNL1, FNBP1, FNBP4, FNIP1, FOXP1, FTH1, FYTTD1, G3BP1, GABARAPL2, GABPB1, GATA2, GBP4, GCH1, GGA2, GLIPR1, GNA13, GNB5, GNG5, GNG7, GNL1, GNL3, GPBP1, GPM6B, GPR132, GPR18, GPR183, GPSM3, GPX4, GRB2, GRK6, GSAP, GTF2E2, GTPBP1, GUCD1, GYPC, H1-2, HERPUD2, HGSNAT, HHEX, HINT1, HIP1R, HLA-DOA, HLA-DOB, HLA-F, HMGCS1, HMGN1, HNRNPA0, HNRNPA1, HNRNPDL, HNRNPH1, HVCN1, ICAM3, ICOSLG, IDI1, IDS, IFI27, IFT57, IGFBP3, IL13RA1, IL16, IL4R, INPP5D, INSIG1, IRF2BPL, ISCA1, ITPR1, ITSN2, JAK1, JMJD1C, JOSD1, JUND, KAT6A, KDM2B, KDM4B, KDM6B, KHDRBS1, KLF11, KLF13, KLF3, KLF7, KLHL24, KLHL5, KMT2E, KPNA1, KPNB1, KRT10, KTN1, LAT2, LDLRAD4, LPXN, LSM7, LTA4H, LY86, LY9, LYL1, LYN, LYSMD2, MAD1L1, MAF1, MALT1, MANBA, MAP1LC3B, MAP3K1, MAP3K2, MAP4K4, MAPK1IP1L, MARCHF1, MARCHF6, MARCHF9, MAT2A, MBNL1, MBP, MCUB, MDM4, MECP2, MEF2C, METAP2, METTL21A, MIDEAS, MIMS1, MKNK2, MKRN1, MOB1A, MOB3A, MPC2, MS4A1, MT-CO1, MT-ND2, MT-ND3, MT-ND4L, MTDH, MTPN, MTSS1, MXI1, MYADM, MYCBP2, MYO1G, N4BP2L1, N4BP3, NAA38, NCF1, NCOA3, NDUFAF3, NDUFB11, NEIL1, NFATC1, NFE2L2, NFKB1, NFKB2, NFKBID, NGLY1, NIBAN3, NIPA2, NMT2, NOP53, NR1H2, NR3C1, NR4A1, NR4A3, NRROS, NSD3, NSMCE3, NT5C, NT5C3A, NUAK2, NUP88, NUP98, NXT1, OFD1, OGA, ORAI2, P2RX5, P2RY10, PABPC1, PABPC4, PACS1, PAFAH1B2, PAK2, PAN3, PAPOLA, PARP14, PAX5, PCBP1, PCBP2, PCGF5, PCNX4, PCSK7, PDE4B, PDE7A, PEBP1, PELI1, PFDN5, PGAP1, PHF1, PHF20, PHYKPL, PIK3IP1, PIKFYVE, PILRB, PIM3, PIP4P1, PLEKHA2, PLEKHF2, PLEKHG1, PLK3, PLP2, PLPP5, PMEPA1, PNISR, PNKP, PNOC, PNPLA8, PNRC1, POLM, POLR3E, POU2F2, PPM1B, PPM1K, PPP1CB, PPP1R15A, PPP2CA, PPP3CA, PPP3CC, PPP4R3A, PRDM2, PRDM4, PRKCB, PRKD3, PRNP, PRR7, PRRC2C, PRXL2C, PSIP1, PSMA5, PTPN22, R3HDM4, RAB29, RAB30, RAB4A, RABEP1, RACK1, RALGAPA1, RALGPS2, RANBP2, RAP2C, RARA, RASGEF1B, RASGRP2, RASGRP3, RASSF1, RB1, RBM38, RBMX, RCN2, RCSD1, REL, RELB, REXO2, RFTN1, RGS19, RHBDF2, RHOF, RHOG, RHOH, RIC3, RILPL2, RIPOR2, RNASEH2B, RNASET2, RNF10, RNF126, RNF130, RNF138, RNF139, RNF145, RNF168, RNF41, RNMT, RNPS1, ROCK1, RPL10, RPL10A, RPL11, RPL12, RPL13, RPL13A, RPL14, RPL15, RPL17, RPL18, RPL18A, RPL19, RPL21, RPL22, RPL23, RPL23A, RPL24, RPL26, RPL27, RPL27A, RPL28, RPL29, RPL3, RPL30, RPL31, RPL32, RPL34, RPL35, RPL35A, RPL36, RPL36A, RPL37, RPL37A, RPL38, RPL39, RPL4, RPL41, RPL5, RPL6, RPL7, RPL7A, RPL8, RPL9, RPLP0, RPLP1, RPLP2, RPS10, RPS11, RPS12, RPS13, RPS14, RPS15, RPS15A, RPS17, RPS18, RPS19, RPS2, RPS20, RPS21, RPS23, RPS24, RPS25, RPS27, RPS27A, RPS28, RPS29, RPS3, RPS3A, RPS4X, RPS5, RPS6, RPS6KA5, RPS7, RPS8, RPS9, RRAGC, RRAS2, RSL1D1, RSL24D1, RUBCN, RUBCNL, S1PR1, S1PR4, SAFB2, SATB1, SAV1, SC5D, SCAF11, SCAND1, SCPEP1, SEC61G, SEMA7A, SEPTIN1, SERPINB1, SESN3, SESTD1, SET, SF1, SH3BGRL, SH3BP5, SHFL, SHISAL2A, SHOC2, SIAH2, SIK3, SINHCAF, SIPA1, SIPA1L1, SKAP2, SKIL, SLC25A19, SLC25A32, SLC25A33, SLC2A3, SLC38A1, SLC39A3, SMAP2, SMC6, SMCHD1, SMDT1, SMG1, SMIM14, SMPD2, SNN, SNRNP70, SNX10, SNX2, SNX29, SNX9, SOCS2, SP140, SPIB, SPOCK2, SQLE, SREBF2, SRSF6, SRSF8, SS18L2, SSH2, SSR4, ST6GAL1, STAG3, STAP1, STAT6, STAU1, STK17B, STK4, STMP1, STRBP, STX5, STX7, SULF2, SVIP, SWAP70, SYAP1, SYNGR2, TAF1D, TAMALIN, TAPBP, TBC1D10C, TCL1A, TCOF1, TENT5C, TERF2IP, TGFB1, TGIF1, TGIF2, TINF2, TLE1, TMEM123, TMEM14B, TMEM14C, TMEM154, TMEM156, TMEM165, TMEM243, TMEM248, TMEM38B, TMUB1, TMX4, TNFRSF13C, TNFRSF14, TNIP1, TNRC6B, TOB2, TOMM20, TOMM7, TP53INP1, TPD52, TRA2A, TRABD, TRAF3, TRAF4, TRAF5, TRIM13, TRIM22, TRIM38, TSPAN13, TSPYL1, TSPYL2, TSTD1, TTC3, TUT4, TXLNG, UBA6, UBALD2, UBE2B, UBE2D1, UBE2D3, UBE2G1, UQCRB, UROD, USF2, USP12, USP15, USP34, USP36, USP8, UVRAG, UXT, VAPA, VASP, VCPKMT, VPREB3, VPS37B, VPS51, WASHC4, WDR74, WHAMM, WIPF1, WTAP, YBX3, YPEL5, YWHAE, YWHAH, ZBTB16, ZBTB24, ZCCHC10, ZCCHC7, ZFP36L2, ZMYM2, ZNF10, ZNF141, ZNF165, ZNF274, ZNF430, ZNF75A, ZNF791, ZNF821, ZPR1, ZSCAN18, ZSWIM6

Column: 42003_2023_4623_MOESM5_ESM.xlsx-Maternal_CD14_Monocytes-Gene
Caption: cell type against that gene’s average expression in all other cell types (Supplementary Data **2**)  Supplementary Data 2
Genes (736): ABCA1, ABL2, ACAA1, ACOD1, ACOT9, ACSL1, ACSL3, ACSL4, ACSL5, ACTR2, ADA2, ADAM17, ADAM8, ADGRE2, ADIPOR1, ADORA2A, AGFG1, AGO2, AGTRAP, AHR, AKIRIN2, ALDH1A1, ALDH2, ALDOA, ALOX5, AMPD2, ANPEP, AOAH, AP1S2, APLP2, APOBEC3A, AQP9, ARF5, ARF6, ARFGAP3, ARHGAP26, ARHGAP30, ARHGEF2, ARHGEF40, ARID5A, ARL4A, ARL5B, ARL8B, ARMH1, ARRB2, ASGR1, ASGR2, ATG3, ATOSB, ATP13A3, ATP1A1, ATP1B3, ATP2B1, ATP6AP2, ATP6V0C, ATP6V0D1, ATP6V1A, ATXN1, B3GNT5, B4GALT5, BACH1, BAZ1A, BCL10, BCL2A1, BCL3, BHLHE40, BID, BIRC2, BLOC1S1, BLVRA, BNIP2, BRI3, BSG, BST1, C19orf38, C1orf162, C3AR1, C5AR1, C6orf62, C9orf72, CALHM6, CAMKK2, CAPN2, CAPNS1, CARD16, CARD19, CARS2, CASP1, CASP4, CAST, CATSPER1, CCDC69, CCDC71L, CCNH, CCNY, CCR1, CCRL2, CD1D, CD300C, CD300E, CD300LF, CD302, CD33, CD37, CD4, CD55, CD58, CD86, CD93, CDA, CDC42EP3, CDKN1A, CEBPB, CFLAR, CFP, CHCHD10, CHD1, CHIC2, CHMP1B, CHMP4B, CHP1, CHRNE, CHST11, CHST15, CHST7, CIMAP1B, CITED2, CKAP4, CKLF, CLEC12A, CLEC4A, CLEC4D, CLEC4E, CLEC7A, CLN8, CMIP, CMTM7, CNPY3, CORO1C, COXFA4L3, CPD, CPEB4, CPPED1, CPVL, CREG1, CRK, CRTAP, CSF3R, CSGALNACT2, CSK, CSNK1A1, CSRNP1, CSTA, CTNNB1, CTSH, CTSZ, CUX1, CXCL1, CXCL16, CYB5D1, CYB5R4, CYBB, CYP27A1, CYRIA, CYTH1, DAZAP2, DCUN1D3, DDX3X, DDX60L, DEDD2, DENND10, DENND5A, DMXL2, DNAAF1, DNAJC3, DNAJC4, DNTTIP2, DOCK10, DOCK2, DOK3, DOT1L, DPYD, DPYSL2, DRAM1, DSE, DUSP23, DUSP6, EAF1, EFHD2, EGFL6, EHBP1L1, EHD1, EHD4, EIF1B, EIF2S3, EIF4A3, EIF4E, EIF4E3, ELF1, ELK3, ELL2, EMD, EMILIN2, EPSTI1, ERBIN, EREG, ERN1, ETF1, ETS2, ETV3, ETV6, EVI2A, EVI2B, FAM107B, FBP1, FCAR, FCGR1A, FCN1, FERMT3, FGD4, FGL2, FGR, FKBP2, FKBP5, FMNL1, FNDC3B, FNIP1, FNIP2, FOLR3, FOSL1, FOSL2, FOXO3, FPR1, FPR2, FYB1, G6PD, GAB2, GBP1, GBP5, GCA, GCH1, GK, GLIPR1, GLIPR2, GLS, GMFB, GNA13, GNA15, GNAI2, GNAQ, GNB2, GNS, GPAT3, GPAT4, GPCPD1, GPR132, GPR35, GPR84, GPSM3, GRB2, GRINA, GSAP, H1-10, H1-2, H2AC25, HACD4, HAPSTR1, HAVCR2, HBEGF, HCK, HCLS1, HECA, HES4, HIF1A, HIVEP1, HK2, HK3, HLA-F, HPCAL1, HPSE, HSD17B11, ICAM1, ICAM3, IFI27L2, IFI35, IFI44, IFNAR2, IFNGR1, IFNGR2, IGFLR1, IGSF6, IL10RA, IL13RA1, IL1A, IL1B, IL1RAP, IL6R, IPO7, IQGAP1, IRAK1, IRAK2, IRAK3, IRS2, ITGA4, ITGA5, ITGAM, ITGAV, ITGAX, ITPRIP, IVNS1ABP, JAK1, JAML, JARID2, JMJD1C, JOSD1, KCNAB2, KCTD20, KDM6B, KIF5B, KLF4, KLHL21, KMO, KPNA4, KYNU, LACTB, LAIR1, LAMB3, LAMTOR4, LAP3, LAT2, LCP2, LDLR, LENG8, LFNG, LGALS2, LGALS9, LILRA1, LILRA2, LILRA5, LILRA6, LILRB2, LILRB3, LILRB4, LIMS1, LPCAT1, LPXN, LRMDA, LRRC25, LRRC8C, LRRFIP2, LRRK2, LST1, LTA4H, LY86, LY96, LYN, LYSET, MAFB, MAFF, MAFG, MALT1, MAN2B1, MAP1LC3B, MAP2K1, MAP2K3, MAP3K2, MAP3K20, MAP3K8, MAP4K4, MAPK6, MAPKAPK2, MAPKAPK3, MARCKS, MARCKSL1, MARCO, MAT2A, MBD2, MBNL1, MBOAT7, MBP, MCEMP1, MCTP1, MCUB, MECP2, MELTF, METRNL, METTL9, MFSD1, MGAT1, MGST1, MIDN, MMP19, MMP24OS, MNDA, MOB1A, MOB3A, MPEG1, MS4A7, MSN, MTF1, MTMR11, MTPN, MX2, MXD1, MYD88, MYO1F, MYO1G, MYO9B, NAAA, NAB1, NABP1, NAF1, NAIP, NAMPT, NAPRT, NBPF14, NBPF19, NBPF9, NCOA4, NEDD9, NFAM1, NFAT5, NFIL3, NFKB1, NFKB2, NFKBIE, NICOL1, NINJ1, NLRP3, NOD2, NOTCH2, NR4A3, NRG1, NRGN, NRIP1, NRIP3, NSMAF, NUMB, NUP214, NUP58, NUS1, OASL, OGFR, OGFRL1, OLR1, OSBPL8, OSCAR, OTUD1, OXSR1, PAFAH1B1, PARP14, PARVG, PCBP1, PCGF5, PDE4A, PDE4B, PDXK, PEDS1, PELI1, PET100, PFKFB3, PGD, PGLS, PGS1, PHF20L1, PHLDA1, PICALM, PIK3AP1, PIK3R5, PILRA, PIM3, PITPNA, PLBD1, PLCXD1, PLEC, PLEKHB2, PLEKHF2, PLEKHO2, PLK3, PLSCR1, PLXDC2, PLXNC1, PNP, PNPLA2, PNPLA8, PNRC1, POLE4, PPIF, PPP1R15B, PPP2CA, PRAM1, PRKAG2, PRKCB, PRNP, PSEN1, PSTPIP1, PSTPIP2, PTEN, PTGER2, PTGS2, PTK2B, PTPN1, PTPN12, PTX3, PURB, PYCARD, QKI, QPCT, RAB10, RAB20, RAB21, RAB24, RAB31, RAB32, RAB8B, RABGEF1, RANBP2, RAP1A, RARA, RASGEF1B, RASSF2, RASSF3, RASSF5, RBM47, RBP7, RELB, RELT, RETN, REX1BD, RFX2, RHBDF2, RHOG, RHOQ, RILPL2, RIN2, RIN3, RIOK3, RIPK2, RIT1, RNASE2, RNASE6, RNASET2, RNF130, RNF144B, RNF145, RNF149, RNF19B, ROCK1, ROGDI, RP2, RRP12, RTN4, RUNX1, RXRA, RYBP, SAMD4A, SAMHD1, SAMSN1, SAT2, SCAND1, SCIMP, SCO2, SCPEP1, SEC24A, SECTM1, SELENOK, SEMA6B, SERPINA1, SERPINB1, SERPINB2, SERPINB8, SESN2, SGMS1, SGMS2, SH2B3, SH3BGRL, SH3BP2, SH3BP5, SH3TC1, SHKBP1, SIGLEC14, SIGLEC9, SIPA1L1, SIRPA, SIRPB1, SKAP2, SKIL, SLC11A1, SLC15A3, SLC16A3, SLC2A3, SLC2A6, SLC31A2, SLC35E4, SLC36A4, SLC43A2, SLC43A3, SLC66A3, SLC6A6, SLC7A5, SLC7A7, SMAP2, SMARCD3, SMCO4, SMIM3, SNF8, SNN, SNX10, SNX9, SOAT1, SORL1, SP3, SPAG9, SPATA13, SPG21, SPHK1, SPI1, SPPL2A, SPSB1, SQOR, SRC, ST3GAL1, STARD4, STK10, STK17B, STK24, STK38L, STK40, STX10, STX11, STXBP2, SUSD6, SYAP1, SYK, SYNJ2, TAF10, TAF13, TANK, TBC1D7, TBXAS1, TCIRG1, TES, TESC, TET2, TFEC, TGFB1, TGIF1, THAP2, THBD, THBS1, THEMIS2, TICAM1, TKT, TLE3, TLNRD1, TLR2, TLR4, TM9SF3, TMCC3, TMED5, TMEM123, TMEM127, TMEM154, TMEM160, TMEM165, TMEM167A, TMEM170B, TMEM256, TMEM71, TMX4, TNF, TNFAIP2, TNFAIP6, TNFAIP8, TNFRSF12A, TNFRSF14, TNFRSF1A, TNFRSF1B, TNFSF13, TNFSF13B, TNFSF14, TNIP1, TOM1, TOP1, TOR4A, TP53INP2, TPP1, TRABD, TRAF1, TRAF3, TRAPPC5, TREM1, TRIB1, TRIM22, TRIP12, TRMT1, TUT7, TYMP, UBALD2, UBAP1, UBB, UBE2D1, UBE2R2, UBE2Z, UBR4, UBXN11, UPP1, USP12, USP15, VAPA, VASP, VCAN, VEGFA, VMA21, VMP1, VNN2, WARS1, WAS, WDR26, WTAP, XIAP, YBX3, YTHDF3, ZBTB43, ZBTB7A, ZC3H12A, ZDHHC20, ZEB2, ZFAND5, ZFYVE16, ZMIZ1, ZNF267, ZNF277, ZNF385A, ZSWIM6, ZYX
